Source: Rummagene, which extracts columns of genes from supplementary tables. Genes are given as human symbols even where the study used another organism, and not in the table's order.

Genes (124): ACER2, ADH7, ADTRP, AKR1B10, ALDH3A1, ALDOB, ALKAL2, ANXA10, APLP1, AQP4, ATP4A, ATP4B, AZGP1, B3GNT6, B4GALNT3, C16orf89, CA2, CA9, CAPN13, CAPN9, CCKBR, CHGA, CKM, CKMT2, CLDN18, CLIC6, CNTD1, CNTN3, CPA2, CPB1, CTSE, CWH43, CXCL17, CYP2C18, CYP2C9, DAZ4, DEFB4B, DNER, DUOX2, ELAPOR1, ESRRG, ETNPPL, FAM3B, FBP2, FBXL13, FGA, FUT9, GATA5, GHRL, GKN1, GKN2, GPER1, GPR155, GREM2, GRIA4, GSTA1, GSTA3, GUCA2B, HPGD, IRX2, IRX3, KCNE2, KCNJ13, KCNJ15, KCNJ16, KRT20, LIFR, LIPF, LTF, MAL, MAP7D2, MT1M, MUC5AC, MUC6, MUCL3, MYRIP, ORM2, PALM3, PDIA2, PDILT, PGA4, PGC, PIK3C2G, PLCXD3, PNLIPRP2, PSAPL1, PSCA, PTPRZ1, PYM1, RDH12, REG1A, RFX6, SCGB2A1, SCIN, SCNN1B, SCNN1G, SH3GL2, SIGLEC11, SLC16A7, SLC1A2, SLC26A7, SLC26A9, SLC2A12, SLC60A1, SOSTDC1, SPINK2, SPINK7, SSTR1, SULT1C2, SULT2A1, TFF1, TFF2, TGIF2-RAB5IF, TMED6, TMPRSS6, TPCN2, TRIM50, UGT2B15, UPK1B, VSIG1, VSIG2, VSTM2A, YIF1B, ZNF385B
Column: 5936753.f1.docx-0-Gene_symbol
Caption: Supplemental file 1: Detailed information of the 134 DEGs  Click here for additional data file

Paper: PMC9423946
